Gene lists read by software from the paper's tables and supplementary files (Rummagene). Names were converted to human gene symbols, whatever the organism studied; row order is not kept.

Genes (8): ALPL, BGLAP, COL1A1, GAPDH, HPRT1, RUNX2, SPARC, SPP1
Column: ijms-24-08559.nxml--Gene
Caption: (HPRT1) were used as housekeeping reference genes (2−∆∆CT method). Primer sequences are reported in **Table 1**  Primer sequences used for qPCRGAPDHRHPRT1RUNX2ALPLSPARCCOL1A1BGLAPSPP1

Paper: PMC10218373
